Gene lists read by software from the paper's tables and supplementary files (Rummagene). Names were converted to human gene symbols, whatever the organism studied; row order is not kept.

Genes (5): ATP5PF, F2, F3, F5, F7
Column: 40795_2022_Article_594.nxml--Factor
Caption: CHLSalt-22 were over 0.7, and all of the average variance extraction values were over 0.**4**  Convergent validity and discriminant validity of the CHLSalt-22F1F2F3F4F5F6F7

Paper: PMC9465139
